Paper: PMC2875002
Gene lists read by software from the paper's tables and supplementary files (Rummagene). Names were converted to human gene symbols, whatever the organism studied; row order is not kept.

Column: gkq012_Supplemental_table_1v2.xls-Sheet1-Genes_upregulated_with_ChIP_peak
Caption: [Supplementary Data]
Genes (52): SRBD1 GRM4 HMGCS1 CLHC1 ABCA5 ING3 ANKRD1 MLLT11 SLC4A7 GRB10 JUNB POLR1H FERRY3 HMGCR FHL2 NR3C1 RIOK1 FDFT1 PKIA BCDIN3D DTNA MSMO1 NT5C TIAM2 GLIPR1 TTC5 TCIM RBM7 SFR1 SH3RF1 CAPRIN2 NEIL3 THG1L CPLX2 LPIN1 NCOA7 CCN2 PMAIP1 NMI RGL1 PALLD LPAR6 TNFRSF21 STK17A ITPRIP ESAM TXNRD1 GRHL1 ID2 SGK1 STRADA TNFAIP8

Column: gkq012_Supplemental_table_1v2.xls-Sheet1-Genes_downregulated_with_ChIP_peak
Caption: [Supplementary Data]
Genes (44): ACP6 SLC12A6 ADH6 RMND1 SLC1A2 SH2B1 PIP5K1B CYP3A5 SEMA6A TOX3 INSIG2 AMACR TNRC6B SLC9B2 FAM20A COBLL1 SLC6A12 FRY RSRP1 C8A STARD13 ATG9A KANK4 NID1 DAB2IP FMNL2 TACC1 ZMAT3 SULT2A1 ST6GAL1 TMEM44 PANK1 DHRS1 PTCHD4 AQP11 NFIL3 ZNF439 UVRAG SLC39A10 C4BPB ELP1 SLC7A2 TP53INP1 PRDM7
